Paper: PMC8938903
Gene lists read by software from the paper's tables and supplementary files (Rummagene). Names were converted to human gene symbols, whatever the organism studied; row order is not kept.

Column: v1.xml-Table_1-Target
Genes (18): FBXW7 HMGCR OSBPL6 KHSRP LDLRAP1 INSIG1 NSF SCARB1 HMGCS1 RAB5A CAV1 LDLR ARL4C INSIG2 LRP6 SREBF2 ABCA1 NPC1
